Source: Rummagene, which extracts columns of genes from supplementary tables. Genes are given as human symbols even where the study used another organism, and not in the table's order.

Genes (12): ALKBH1, ASPH, BBOX1, FTO, KDM4D, KDM4E, KDM6A, KDM6B, OGFOD1, PHF8, PHYHD1, UTY
Column: 12967_2024_4993_MOESM2_ESM.docx-2-Target

Paper: PMC10921652
